Paper: PMC7866764
Source: Rummagene, which extracts columns of genes from supplementary tables. Genes are given as human symbols even where the study used another organism, and not in the table's order.

Column: 13578_2021_Article_545.nxml--Upregulated_mRNA
Caption: study, we continued to ascertain whether p53 deficiency influenced the mRNA alterations following silica (**1**)  Top 20 differential expressed genes/mRNAs in the p53-wt vs. p53-KO HBE cells post 12.5 µg/mL silicaGene-IDSLC9B1GOLGA8QFAM19A5LAIR2PLA2G2CTNFRSF10CNEU4VAV1SHC2LOC107985524DLX2FNTBCOL8A2PSG8SLC35F3AS3MTTREM2KCNMA1NANOS3SLC45A1
Genes (20): ADCY4, ANKRD22, CHRNA1, CRYBB2, DEFA5, DEFA6, ELMOD1, GALNT16, GPT, ITGA9, JAKMIP2, KCND3, LGR5, LIX1, LRRC46, PRSS2, RNF103-CHMP3, SCG3, SLC24A3, ZNF385B

Column: 13578_2021_Article_545.nxml--Unnamed_4
Genes (19): AS3MT, COL8A2, DLX2, FNTB, GOLGA8Q, KCNMA1, LAIR2, NANOS3, NEU4, PLA2G2C, PSG8, SHC2, SLC35F3, SLC45A1, SLC9B1, TAFA5, TNFRSF10C, TREM2, VAV1
